Paper: PMC13214024
Gene lists read by software from the paper's tables and supplementary files (Rummagene). Names were converted to human gene symbols, whatever the organism studied; row order is not kept.

Column: pnas.2601272123.sd01.xlsx-unique_gene_families-Human_gene_symbol
Genes (7): MUC5AC RNASEH1 RAPGEF4 CEACAM1 TADA1 HARBI1 LDB1

Column: pnas.2601272123.sd02.xlsx-expanded_gene_family_count-Human_gene_symbol
Genes (20): ZP3 CASP8 FGL1 VTCN1 MROH1 IL6 GZF1 ZNF706 SPP2 KIFC1 MLKL METTL27 RIPPLY1 RLN3 KCNC1 IL20 SORD PPP4C SELL TEX261

Column: pnas.2601272123.sd02.xlsx-contracted_gene_family_count-Human_gene_symbol
Genes (17): MUC3B H2AC20 IRGC APOD IFIT5 PIGR DUSP14 RNH1 MUC6 HCAR2 FAT4 HSPA8 ZBTB8A CRYGS TRIM17 CLEC7A B3GALT5

Column: pnas.2601272123.sd03.xlsx-Positively_selected_gene-Human_gene_symbol
Genes (58): MESD COX19 ABCG5 AKAP10 CWC25 RUBCNL VEZT FLVCR1 PROX1 NDUFC2 JAKMIP1 TES ATXN3 CHD1L VPS11 NFKBIA BLOC1S5 CYB5A NSUN2 GRIA4 PTPRC PLEKHG5 RAPGEF1 ANKRD45 TCF7L2 MBNL2 WDR18 DCP2 STRN GRAP SON CENPC GTF2B CAPN3 SMCHD1 ING5 WDFY3 TBC1D1 DNASE1L3 TMEM11 TBX5 HELZ DRC3 INPP4A USP28 MAP4K3 XPC H1-0 PNPLA7 IL17RB HSF4 TPP1 TCF4 PICALM IPO7 FAM161B GLOD4 RMP64
